Paper: PMC9624514
Source: Rummagene, which extracts columns of genes from supplementary tables. Genes are given as human symbols even where the study used another organism, and not in the table's order.

Column: mmc3.docx-0-Human_gene
Caption: Supplemental Table 3Primer sequences. Primer sequences for qRT-PCR validation of selected human genes differentially expressed in the endometrium of patients with COVID-19, identified by RNA-seq. qRT-PCR: quantitative reverse transcription polymerase chain reaction
Genes (7): IFI6, CPZ, UTS2, CDH3, IRF4, BNIP3, IFIH1

Column: mmc2.docx-0-Ensembl_ID
Caption: Supplemental Table 2Differentially expressed genes (DEGs). All genes (163 up-regulated and 72 down-regulated) showing statistically significant differential expression (FDR<0.05) between patients with COVID-19 and CONTROL individuals. Ensembl identification, gene names, fold change values, and P-adjusted value are shown
Genes (207): GTF2F2, WNT6, LTBP2, CFAP95, MORN2, CDS1, CFAP206, NDUFAF1, SNX7, PLPPR3, NQO1, ERICH2, PDF, CFAP90, RPF1, LIN37, DNAI4, SPA17, CCDC184, CFAP144, BNIP3, CACNB3, BROX, DRC9, KLB, ACAT1, EXOC1, ARL4A, EAF2, PLAT, CIMAP3, CCDC90B, ATP6V1C1, NME5, C6orf52, MRPL38, H2BC11, LAMC3, DYDC1, EPSTI1, CPZ, IL18BP, ENKUR, DYDC2, AKAP14, UBASH3A, DYNLT5, UBE2QL1, DNAH5, MORN5, TMT1A, CEP70, CRADD, DNAI3, SNTN, METAP2, GON7, CWH43, ZNF277, CIART, CFAP54, DIRAS2, SPATA17, IFI27, TSPAN13, ROBO3, CFDP1, UBE2D2, RTCA, KIF9, GMNN, PAMR1, RHOV, PLEKHG2, IQUB, TMEM232, SPEF1, STX19, CD7, XCL1, CFAP141, CFAP43, FAIM, COPS5, FREM1, NUDT18, KCNMB2, CAPSL, SPATA4, CLXN, MILR1, FHAD1, MEIG1, LDHB, CFAP161, NAB2, UGP2, TM6SF2, SLC39A8, LRRIQ1, PPP1R42, CUBN, KLHL30, ANXA1, OMG, FLACC1, ACBD7, DYNLRB2, FZD2, DYNC2LI1, GATA3, ZBBX, PIH1D2, SLC29A3, FJX1, CCDC160, IFI44, EXOC3L2, HERC5, S1PR5, RHOU, DCHS1, SLC31A2, DNAI7, ADAM19, IFIH1, ISLR2, CLGN, APOO, HOATZ, KRT13, GDA, ARMC3, IL2RB, SUGT1, DMRTA1, RPF2, PPA1, C6orf118, STOML3, NR1D1, RASL11A, MYLK3, AGR3, FAM47E, FBXO15, MAL2, RRAGD, PIERCE2, SPAG16, CFAP300, KRT81, FAM81B, PLA2G4A, CSRP2, CCDC146, MCTS1, DNAAF6, CCDC77, NRIP2, FAM174A, AK7, EGFLAM, CLSTN3, SNAI1, GLDC, PPIL6, ROPN1L, IFI6, ZNG1A, LRP2BP, PTGS2, NHLRC4, C11orf65, NDUFC2, CDH3, C11orf97, MEX3A, RIIAD1, AKR1C3, UTS2, ATXN7L2, ABCB4, CFAP53, LDLRAD2, BMP1, RNF207, EFCAB10, DYNLT2B, SKP1, MNS1, ARHGAP25, HOOK1, LRP1, MRLN, BAHCC1, IRF4, NFIB, HSPG2, CFAP96, ADAMTS16, GPAT2, GBA3, SLC35B3, SLC12A2, ZNF513, GSTA3

Column: mmc2.docx-0-GeneName
Genes (206): CDS1, AK7, CWH43, COPS5, SNX7, FBXO15, MORN5, GMNN, DRC9, ARL4A, METAP2, MEIG1, RPF1, MCTS1, CLGN, SNTN, CCDC160, CFAP53, HSPG2, CFAP141, EXOC1, CFAP43, GATA3, RHOU, CFAP300, RNF207, CFAP144, ACBD7, RPF2, FREM1, NAB2, CSRP2, MYLK3, CCDC184, ZNF513, RASL11A, CIART, DIRAS2, NFIB, DMRTA1, CEP70, RTCA, TMEM232, FJX1, HOOK1, C6orf118, CFAP90, DYDC2, FAM174A, MORN2, GBA3, PLEKHG2, DNAI4, SPAG16, IFIH1, MNS1, AGR3, SNAI1, C11orf97, PIH1D2, ARHGAP25, IQUB, SUGT1, DYNLT5, WNT6, ISLR2, TMT1A, GSTA3, CFDP1, APOO, OMG, CFAP95, ENKUR, DNAH5, PTGS2, BROX, KLB, PLAT, KRT13, LAMC3, FLACC1, LIN37, ABCB4, DNAI3, NUDT18, ZBBX, CCDC77, STOML3, IRF4, EXOC3L2, CD7, CLXN, CDH3, ACAT1, CUBN, DNAI7, H2BC11, NDUFAF1, PIERCE2, CCDC146, UGP2, STX19, FHAD1, MILR1, FZD2, ROBO3, LDLRAD2, MEX3A, GDA, CFAP161, SPATA4, SPEF1, CLSTN3, NRIP2, SPA17, GON7, MRPL38, CIMAP3, BAHCC1, PPA1, EPSTI1, NME5, LRP1, SLC29A3, UBASH3A, HERC5, ADAMTS16, PPP1R42, DYDC1, DYNLRB2, PLPPR3, IL18BP, ZNF277, MRLN, UBE2QL1, XCL1, ARMC3, KRT81, SLC31A2, SLC12A2, PAMR1, KLHL30, PDF, KIF9, S1PR5, CCDC90B, KCNMB2, ERICH2, SKP1, C11orf65, GTF2F2, DYNC2LI1, DYNLT2B, RIIAD1, AKR1C3, ROPN1L, BNIP3, EFCAB10, MAL2, TM6SF2, ZNG1A, NR1D1, FAIM, C6orf52, UTS2, ADAM19, ATP6V1C1, CFAP206, GLDC, NHLRC4, DCHS1, IFI44, CFAP96, PLA2G4A, EAF2, SLC39A8, AKAP14, CACNB3, NQO1, LTBP2, LRP2BP, NDUFC2, RHOV, TSPAN13, EGFLAM, FAM47E, IFI27, LDHB, PPIL6, CAPSL, UBE2D2, SPATA17, ANXA1, BMP1, DNAAF6, SLC35B3, CPZ, IL2RB, CFAP54, LRRIQ1, RRAGD, ATXN7L2, CRADD, FAM81B, GPAT2, IFI6
